Source: Rummagene, which extracts columns of genes from supplementary tables. Genes are given as human symbols even where the study used another organism, and not in the table's order.

Genes (15): CEBPD, TBPL1, PRDM15, ZBTB38, CEBPG, KLF9, BRF2, DPF2, TAF15, NFE2L1, ATF5, ZNF268, ATF3, CEBPB, ATOH8
Column: main.nxml-Table_1-Second-ary_TFs

Genes (26): TSC22D1, ZIC4, ETV4, POU3F1, E2F8, ETV1, MEF2D, FOXM1, BSX, SREBF2, LMO3, DRGX, TP53, TFDP2, NPAS1, SP4, HMX2, DMRT1, TAL1, RFX4, ZNF217, ZNF410, FOXP2, NFIA, HEY1, ESRRB
Column: main.nxml-Table_2-Second-ary_TFs

Genes (11): NFXL1, ARNT, FOXA3, GTF2E1, CDK7, GTF2F2, E2F4, HBP1, MNT, NR1D1, CREB3L2
Column: main.nxml-Table_3-Second-ary_TF

Paper: PMC12804389
